Paper: PMC11112080
Source: Rummagene, which extracts columns of genes from supplementary tables. Genes are given as human symbols even where the study used another organism, and not in the table's order.

Column: Table1.docx-0-Gene_symbol
Genes (5): CLCN1 IL6 NOS1 NOS3 XDH
